Gene lists read by software from the paper's tables and supplementary files (Rummagene). Names were converted to human gene symbols, whatever the organism studied; row order is not kept.

Genes (1872): ARHGAP12 CDCA7L PSAP ERI2 CCDC171 HIF1A NBEAL1 TMEM131 TUBGCP5 THG1L PRRC1 AK7 TMEM167A LRRC40 OSBP MATCAP2 DARS1 AP3M1 DRC8 TAFA2 DCDC1 TCAIM CTCFL CFAP206 PTK2 ASB7 GUF1 RDH10 CDKN2C ZNF195 BRIX1 AHI1 ERP29 TUBD1 AP3M2 SWSAP1 RPS6 ZNF384 THAP9 UTP18 NUDT7 ZNF410 WASHC2A DCAF16 GTF2H1 SOD2 GGCT FSIP1 MZT1 DNAJA3 YWHAG STXBP3 PITRM1 ZBTB20 MMAB L2HGDH LAPTM4A MRE11 DLG2 CIAO1 SCYL2 SLC30A1 DCAF17 PPP1R3F RBKS GTF2B PKNOX1 CYP51A1 CAST BEND6 RAB33B CCDC18 GSTA2 EIF2B4 ZNF460 XKR9 PPME1 UBR7 ATP5MC3 SAYSD1 SF1 LYST CTDP1 PSTK BCCIP ZNF878 ALS2 MOGAT1 ST13 SMC6 RUMY2 AFG2A ZNF394 C1RL TARS3 MMADHC PIKFYVE SPTLC1 KCTD7 NUDCD2 ZNF891 SVIL SERHL2 CCAR1 MBD4 GNE CENPN DHX57 ARID4B ZC3H8 POLR1H IL15RA FANCF SWAP70 HNRNPK EXTL3 MAPK8 RWDD3 NDUFB4 NDUFV3 FAF2 FAM204A IQUB ZNF714 TCP11L1 PLPPR1 WDR37 UVRAG CTSL ACOT9 PCNP MAPDA PPP2R5C GIN1 PHRF1 ZNF383 MMAA EIF4H ENOX2 TSEN34 PBX3 TMEM65 ASNS TMEM182 GPBP1 EOGT CCT5 HDAC4 FBXW4 CRYBG3 TRMO ATP5PD PTPN2 ACYP1 TMEM242 HPS4 PLD1 STIM2 ZFAND3 ZNF567 LYPD3 PLEKHG6 DYNLT2 NASP HNMT EXOC6B CNOT7 LARP4 SLC35A5 TRIM23 PLK4 CCT2 MYL12A ANKRD18B PARP4 KIF18A MTG1 TDG TRPC1 CTU1 MYH10 TASP1 WDR62 ANKAR ERICH1 NUDT6 STYX AARS1 NT5DC3 SEC23A RPS19 COX7A2L EAPP DDHD2 UCHL3 INVS TMED7 TNPO3 LYRM1 MAOA EPHX2 COMMD8 KLHL8 SLC25A32 MORN2 ZNF563 OXA1L EEF1E1 GARS1 RAB1A FAM43B TSNAX APEX1 PUS10 SRSF11 EIF4E2 FANCL DNAJC9 PLPP6 FLYWCH2 WDR4 OGDH ESD ZNF180 RPL7 MPHOSPH6 ACTR5 RBBP8 BIRC2 CCDC127 ZDHHC17 LIMS1 ALG11 CIMAP3 CCPG1 ACBD5 RAB2B BAZ2B CEP97 KAT6B CROT SLC25A38 PPFIA3 PPIP5K2 MOSPD2 TMEM9B BNIP3 DNAI4 KLC2 RAB11FIP1 PACS2 MLH1 UBA6 TTC31 MRPL33 NANP PTDSS1 TMEM87B NUB1 AKR1B1 GLO1 CCNG1 SLC35B1 PNP RALGAPA1 SMIM20 SCOC MYO1E NRL SPAST MRPL11 PKP4 CIDEB ATP7B PRPF40A HOOK1 DST KAT5 PDE6D CPS1 ERMARD SKIC3 G3BP2 PRKRA CANX PGAP1 WASHC4 DLD CC2D2A PUM1 SMIM10L1 SUFU TBC1D25 FHL2 CCDC146 EXD2 QTRT1 ATP5PB UFL1 TMEM18 SMIM13 ZNF326 ENKUR GINM1 SENP8 SKA2 NIPAL1 TGFBR1 ZNHIT6 ATP5MJ CHD1 PPM1B SLC35B4 SCAF8 PIGF ASH2L ATG4C MIB2 EYA3 SRRD ZNF695 ARL14EP THRAP3 SAMTOR ATF7-NPFF SEH1L ATXN2L MICU3 SPINT1 NBN EOLA2 WDSUB1 RSPH3 TMEM91 GMNN ZCWPW2 P4HA1 RSRC1 MPLKIP IKBIP CAMK2D ATL1 LRBA RUMY1 ELP6 MMD NHEJ1 RB1CC1 PIP4K2B DDX11 TRIM13 C4BPB USP47 TMEM192 MYO9A AGAP5 CRNKL1 RNF13 SEC22C SCAF11 DIMT1 RPAIN PYCARD SLC39A6 NR1D2 DTNBP1 MTERF3 ATG10 SMIM7 SNRPA COQ10B PARPBP MRPS12 GLUD1 POLN EIF2S1 LMNB1 HSPA9 GPBP1L1 RNFT1 ZNF558 ZNF146 UQCC6 R3HDM1 PIN1 HNRNPD POMT2 RWDD4 KLHL12 TIAL1 ZNF260 GSK3B PDE12 HSPH1 CTDNEP1 PON3 INIP WASHC2C TMEM256 NOCT METTL8 EFHC1 DOP1A EEF2KMT RRM2B C2orf42 FBXO43 MAST4 DCAKD SWT1 SRCAP ANKRD17 IGF2R PCMTD2 TAF15 EIF3J NUCB2 SDHA NUDT21 OXR1 ABI1 USP5 TPGS2 FNDC3A RBIS IFT52 CNOT11 PRKRIP1 CGGBP1 CDK19 ZNF566 ZC2HC1A VPS13A BRPF1 STARD3NL HSPD1 PALB2 CNST OXNAD1 UBAP2 SNAPC3 ZFC3H1 SBDS RAB35 ZNF790 FBRS CD164 RAB4B APLF MAPK7 PEX39 CHD9 PPFIA1 FUT8 PJVK CEP290 UFSP2 CLOCK CCDC150 POLR3B KMT2E ROPN1L BAG4 YY1AP1 CPQ ERCC6L2 PRDX3 ZNF140 CYP20A1 CEP162 ODAD3 UBE2D1 FITM2 LRRC2 CARS2 CES1 KYAT3 PMS1 RBM15 SASH1 ZNF518A ARSK NUDT2 DIABLO NT5C3A ZNF639 CDCA8 AP2A1 WASF2 BTAF1 SKIDA1 COPS2 BZW2 POMK PEX1 RNPC3 AASDH RNGTT SGK3 ILF3 APIP NAA35 MBD5 SUGCT SOS1 LIPT1 ZNF274 ANTXR2 ZNF837 TYW5 FAM133B ZNF107 ATG5 RPS6KA5 HYKK ZFP30 KLF5 LRIG2 POM121C PURB STRADA ABCF1 SEC11C GDAP2 COX5A SBNO1 CEP70 SREK1IP1 ASH1L FAM174A ZNFX1 TMEM200C WBP4 RBM48 EEF1AKMT4-ECE2 LAMP2 PPIG YARS1 ZNF791 TRAPPC4 USP16 DUS4L CDCA3 ANKRD10 IFRD1 LMBR1 CDK13 ATP8B3 PARP11 OSGEPL1 HSP90B1 PAICS LURAP1L RXYLT1 HDAC6 EML6 NKIRAS1 MBD3L1 ARID1B WDR5B LCMT2 ANKRD49 TRIQK DENND6A PDCL3 SPRYD7 ARMH3 MOB1B CREBRF LEPR BDP1 COX11 SUPT3H COXFA4 ORMDL1 GTF2E1 CDC45 FAM161B FANCM AASDHPPT DBF4 SEPTIN7 EIF3E RNF146 F11R TMBIM6 MTHFR ARL13B PSME2 PIR MBOAT7 TET1 GRB2 NFE2L1 PPAT ANLN TNFAIP8 ECI2 FOXN2 CRIPT EPM2AIP1 SLC67A2 PCNX4 IFNAR1 SERTAD3 TCERG1 FAM185A KDM4C CNOT4 TRIM36 GOLGB1 MRPS18B TYW1 KIF20B ZNF133 SPATA1 TVP23C SETD9 PDHX MAT2A RPP40 ACAT1 ENSA PSMD10 CREM RBX1 MBLAC2 ARL6IP6 HMMR PABPC1L MAP3K3 SCFD1 GAS2L3 CAGE1 B2M GPHN WBP1L RALA NONO KCNK13 SEC14L1 KPNB1 DFFB SNAP23 LRIF1 AGL ATF7 ZFP1 ANKRD12 MIMS1 RFESD ZC3H14 SETDB2 ANAPC16 VPS26A FAM228B TSACC CBL ACIN1 VPS35 ERVK3-1 EEF1AKMT4 REXO5 MVK GBE1 NBPF1 MYPOP KCNE1 IBTK UBE2B STRIP2 RNF31 XRCC4 CAMKMT VHL ATP6V0D1 AVL9 YPEL5 ANXA7 PCNA SVIP MTARC1 ERI1 WEE1 CZIB IPO13 FAF1 CD2AP DDX5 CCDC66 FAS BZW1 MIA2 FBXO5 RWDD1 MVD TASOR ZNF684 MAIP1 NSA2 DRAM2 GLS2 STRAP FKBP3 CCDC88A BNIP3L TRAPPC11 TRMT11 NMT1 SHOC2 ADD3 SRD5A3 DNAJC3 C2orf76 GTF2A1 BCAS3 PIERCE2 NR3C2 TPGS1 ZNF583 WAC MAP4 TTC17 LAMTOR3 TSTD3P NAGK WDR20 SMDT1 MRPL52 PARG ZGRF1 S100PBP RHOBTB1 INTS10 MINDY2 RABL3 DCAF13 SIRT5 FAM177A1 ATP8A1 CD99 ERAP1 CDKN2AIP LTA4H KDM4A UAP1 ZNF71 CYP4F12 TOR1AIP1 TBC1D22B ZNF708 TIMM23B SLC25A30 BABAM2 AP3B1 DIAPH3 MSL2 FBXO30 SEPTIN10 SYNCRIP MDH1 FAM13B RAB43 C2orf15 PUS7L WASF1 ZNF248 USP53 CDC40 SP4 ATP5F1B HDLBP GNPNAT1 RAD54L NCAPG2 RIPK1 FAM76B PHACTR4 TMEM230 ETNK1 SON SYNRG PABPC1 APAF1 ZNF436 POLK IL7 IMPA2 PPP1R12A MKS1 METTL25 NF2 ATPSCKMT MT1X LACTB2 CCDC121 DTL CBLB GRK3 RPL5 ABCC5 ELP2 CCNG2 GGPS1 RAB28 SNX17 RALBP1 MAP3K8 HECTD2 USO1 NUP98 CCDC47 BAZ1B SEC31A SLC35F5 NFU1 ZNF761 IMMT REV1 SLC25A36 PPP1R12B TMEM260 VPS26C MAD2L1 CHCHD7 ERRFI1 CFAP210 TMEM87A MON1B SPAG1 MTX2 PGAP2 CEP95 ZNF519 ATG4A ZHX1 SAMD4A MTHFS FOXQ1 ZNF292 HEY1 BLTP1 EPS8 DBI HNRNPA0 SLC36A4 MOB4 ALG2 QPCTL ALDH1L2 CCDC148 ASGR2 SPATA17 AMDHD1 DENR ACTR1A BRMS1L C2orf69 PPP1R11 OCEL1 KANSL2 GCFC2 ORC4 ZRANB2 TMOD3 RNMT NEK1 CWC27 TRDMT1 WASHC5 CEP152 UNK STX16 DHRS4 CASP8AP2 SNRNP200 SARAF WASF3 DNAJB9 MLLT10 SCAMP1 LYSMD3 GEN1 RSRP1 QRICH1 ACO2 UTP3 TMEM160 LNP1 GK SNRPN ATP2B1 CYB561A3 ASXL1 PHOSPHO2 CCDC174 PJA2 HTT CLYBL HIGD2B CAND1 TMEM127 COG5 CDK4 REEP3 ALAD NUP88 AIMP1 MIGA1 SNX24 ZC2HC1C TWSG1 SNRNP70 TMEM191B PPP2R5A ACACA SUMF1 BBS9 DNPEP SDHAF3 CKS2 CRADD NPC1 ARMC2 MSH6 IDI1 PKN2 RNF138 KLHL42 RELCH CEP250 MERTK CLCN6 CCDC138 NFXL1 LARS2 CEP192 SYS1 SARS2 CAVIN2 AIRIM THAP8 SS18 PSMA1 TBC1D32 JARID2 TP53I3 AMER1 ACADM MTAP MKNK1 RABGAP1 COQ7 SP2 TFB1M PLEKHA5 MAP4K5 LUC7L2 KBTBD3 CHCHD5 KIFBP C6orf136 CLDND1 PSMB9 ZNF443 ANKHD1-EIF4EBP3 THNSL1 SPECC1L TSG101 RAD21L1 ZNF638 B3GALNT2 ZNRF2 ZBED11 HACD2 ZNF557 FAM151B PTCD3 TMOD1 CREB1 MFSD1 HBS1L RBL1 ANKHD1 TTC32 SF3B6 CRY1 RANBP2 NR2C2 DHX35 EARS2 KANSL1 FAM135A ZNF672 WDR27 DCUN1D3 TRAPPC12 TDRD3 PPFIBP1 VPS50 RMI1 KAT6A CTH ZNF431 CEP350 CDO1 CMC2 PPIB AP1AR EPB41L5 SLC19A2 HACL2 USP37 CNGA1 DHRS7 THAP1 N4BP2L2 SNRPG USP22 ZBTB35 LIN7C BRIP1 DCP1A C19orf38 PEX13 OTUD6B DCAF11 PCGF1 LIPT2 FBXL12 OPA3 REXO2 KLHL32 ZNF33A SOWAHC SYCE3 SLC25A46 SLC45A2 SMARCAL1 RBM8A LSM5 MRPS5 AZI2 ITSN1 ULK1 STARD4 EMC2 CNOT1 NQO2 PHKA2 CTSV UBE2D3 GK5 PCM1 RAB8B MTMR6 MND1 TECPR1 LRRCC1 PROS1 GTF2IRD2B KIAA0825 ZNF491 NRDE2 GSTA4 RINT1 ICE1 MARCHF7 TP53BP2 SCFD2 CDK5RAP1 COPS7A VPS13C AFF4 CUL3 DYNC1LI1 BTF3 SFXN2 ZNF607 SPPL2A LSR GON7 HPS5 STK32C IFNGR1 ERLN TCF25 PARP2 ABHD10 CCNT2 RAB3IP LCA5 ZBED5 MBTD1 FBXO48 TSPAN9 NSMCE2 RPGRIP1L SERBP1 STAT1 EEA1 TAP1 SUOX ZRANB3 WIPI1 RSBN1 UBE3C XPNPEP3 QPRT TSLIG1 ASF1B DNAH7 IMPA1 B9D2 DCP1B ANKRD36 HPN CBLL1 USP15 MTRF1L UBP1 MAEA USP45 UPF3A MTFR1 NXPE3 MRPL1 EIF4E TNKS ABCD3 ASNSD1 IL6ST PANK2 ZDHHC6 CEP104 MTIF3 SF3B5 SUCO TMEM191C BRD10 OARD1 PPP1R10 ADI1 C16orf46 HBP1 CETN3 PHIP MANSC4 C6orf120 RAD23B SNTB2 CFAP68 NCKAP1 DSTYK C8orf44-SGK3 TMEM183A SLC39A10 CCDC77 TAF6L UGDH FERMT1 LYRM2 COQ6 ZSCAN29 UACA ZNF627 VMA12 IRAK4 LRIG3 DAP3 MRPL54 OSER1 MICU2 DYRK3 KDM8 PEF1 CDC27 RBM27 GOLGA5 UBTD1 MTHFD1 OLA1 CYTH2 DEPTOR ABHD17B SOCS5 UPF2 ABCB8 INTS13 TOX4 C10orf143 ANXA5 MAP1LC3B NUDT15 UBFD1 KCTD2 SLC11A2 NIF3L1 MACIR TRIP12 ZBTB41 CCDC82 ANGEL2 MSANTD4 ANKRD36B ZNF546 BAG2 POLR1A ADAM22 ADD1 SMARCA1 NCOA6 ING2 FRG1 CALM3 SHLD3 CENPO GOLT1B OXSR1 SIAH1 STXBP4 HERC6 MMS19 CEP85L GDF5 POLDIP2 FBXL20 FDXACB1 ODR4 IFT70A MDM4 CDK8 ALG3 PMPCB POLR3G ENY2 JKAMP NBPF12 MSRA CRYZL1 DNAJC16 EDRF1 PHTF2 TMEM38B CDC14B IFT74 DNAJC27 SEC61A2 STARD13 AQP11 TVP23C-CDRT4 ERP44 WWTR1 USP9X DDX50 SUCLA2 MCCC2 SFR1 NFRKB PDCD10 TTC14 PDCD6IP TNFRSF19 MAK16 HIPK1 FSTL3 FARP1 FGFR1OP2 ABCC10 RMDN1 UTP6 OGFOD1 GPATCH2 RPUSD4 TMEM60 ARPC5 TFDP2 PSMB8 TMED7-TICAM2 LRRC42 FARSB AMZ2 FAM156A ALDH7A1 NBPF15 PNPLA8 STX12 PTPN1 PTRHD1 METTL15 AGA TNPO1 COPS7B RHEBL1 EMC3 PEG10 KPNA3 TSGA10 GANC MAF SETD5 TERF1 FHIP1B DDX19B SLC27A1 TRAPPC8 RASSF4 PSMC6 RUNDC3B RNASEH1 BCKDHB ADGRF3 SLC12A9 CPLANE1 TTC12 CBX1 EDEM3 STIL FANCB LIG3 TANK JAK2 BORA SUCLG2 ORC6 RPS6KB1 RAP2A B9D1 SMG7 ZDHHC5 ABHD12 KIAA1958 SNURF ZKSCAN5 ANKRD46 STARD9 CASP7 HEXA DARS2 SLC25A13 ATXN3 WDFY2 PSMA5 ZNF776 LANCL1 SLC25A19 SRSF2 VPS37A ARMH1 ELP4 C2CD3 DUS4L-BCAP29 BBS5 TCTA PHYHIPL KANSL1L SIRAL1 MEX3C VTA1 NDC1 PRMT2 AK3 TEC AK9 ACAT2 PSMD1 SELENOT TFB2M ZNF529 CEP57 TMEM217 TBCK SLF1 TASOR2 NUDT16 CHCHD6 APBA3 ZNF17 SPTY2D1 GPN1 PRPF38B LMO7 CD58 CDON ZNF333 CERT1 CEP72 IQCH GCA RALY ZNF624 MEGF8 ACTMAP PRR11 WDR3 PGD FTO POLB CCDC28A TXNRD1 PIN4 TMEM106B ZW10 MTTP ANKRD35 PPARG LTB4R2 LPIN3 THUMPD3 NMT2 RAD1 LSM1 MGAT1 ZC4H2 H3-3B ZNF20 MIX23 DTWD2 TMEM267 WDPCP TMBIM4 TMEM53 NDUFA11 TIMELESS SHLD2 EXOC2 CPNE3 SLC25A40 HEATR5A RFX3 TRAPPC13 FNIP1 DMAC2L FBXO36 ASAH1 CEPT1 CLPX HIBADH RAB18 BLOC1S5 UNC13B RNF38 CCDC38 UROS PPP2R1A CX3CL1 BBIP1 SCYL3 DPH3 EWSR1 ZNF219 CLN5 ZFYVE16 TMEM69 CRYM CIC LINS1 EIF2A RAP2C PLAUR ALG6 QTGAL M6PR GLS EOLA1 NCOA2 TAF5 KIZ TMEM161B KDM3A MAT2B ATAD1 ZNF438 ZNF442 MFSD8 TMEM80 WDR89 SERP1 GGNBP2 SDCBP MAK ANKRD50 RABGGTA FMC1 DDX59 PDIA4 RIMBP3 MAPRE1 NLGN2 GNG5 RIOK1 PPM1D SMPDL3A HLCS L3HYPDH CDCA2 HECTD1 ABHD18 PLAG1 MAPKBP1 THAP2 PARK7 STAM2 ZNF490 C6orf62 NUDCD1 NAPA UBR2 MTMR4 SRGAP2C TSLIG3A GHITM TOMM40 YEATS4 HSPA5 CCDC59 EPG5 FIGNL1 ITPRID2 LETMD1 KLHL23 MFSD11 BBS7 SEC23B HOMEZ SUGT1 FAM162A PDSS2 TMEM126B SRP54 PGK1 PPP5C ZSCAN25 PNRC2 ABCA5 RBBP4 RGL1 INTS7 DNAJC28 FGFR4 PPP2R3B NFYA CASP9 SERPINI1 KCTD9 AAGAB EIF4EBP1 RELL1 VPS45 GLUL MAGI1 MOCS1 MPZL1 OFD1 TMTC3 ASDURF PLPP1 FAM161A ADGRE3 ATP6V1C1 EEPD1 TYW1B ZSCAN16 MGST3 ZBTB37 STRN GET4 NIPSNAP3A CLSPN RPS25 IFT122 GFM2 HDGFL2 ARL3 XRCC2 TRAPPC2 PPIL2 LCORL NCAPG RCBTB2 NUP35 XPO1 ZNF680 ZNF33B HSPA13 MRPS16 TMEM138 BROX PABIR1 RIC8B MYNN PPIL3 KIF18B CNOT9 SQLE PSMG1 PRCP ACVR1C WDR26 COX18 OGA ELMO2 BARD1 RBP4 RP2 FGG WDR75 MBIP CACYBP ZBTB3 ZNF211 DPY19L1 NR6A1 TMEM38A UGP2 SCGB1C1 PGRMC2 STT3B HAUS3 UQCRC2 FAM86B1 OSTF1 TUBGCP4 LPO DNAAF3 CENPL CFAP43 C9orf40 PIK3R3 LEPROT TADA1 PIGN PREPL TIGD1 C14orf119 DAD1 CLTRN CDK1 NAMPT KIF21A GSTZ1 NKTR DELE1 CEP170 TMED5 PELI1 VCPIP1 EEF1AKMT1 WDR47 IPO5 SC5D RHOA C5orf24 GART CHEK1 MXD1 PHF1 JRKL TRMT1L RILPL2 CSNK1A1 TMED1 FARP2 CEP128 UPP1 VMAC ZNF18 TEF ZNF737 ANKMY2 BBS4 GCC2 MIIP RNH1 FBXO22 HSPA8 COPB2 MIEN1 SPOP CC2D2B CEP135 DCTN5 FER TEFM DMXL1 IMMP1L ATF2 LARP7 PCMTD1 VEZT SEPTIN2 LATS1 ZNF250 ZNF44 WDR77 PHTF1 ZBTB5 SLC51B PHF5A ZNF10 RBMS1 ZNF202 ATR SELENOI TMEM116 TTC38 PIP4P1 ERGIC3 CHD3 MPC1 NUP37 PDP2 REL ZNF43 THADA ZNF487 EBAG9 BRAT1 FGD6 FIG4 AIDA ALG9 KIAA1328 CHORDC1 SETD2 SYNJ1 FIS1 RNASET2 ATG3 ITFG2 TIA1 MRPL19 MIER1 BRF1 SH3BP5L GIGYF2 NMRK1 ELP5 IBA57 RBMXL1 KPNA1 PRKCSH AFTPH NUFIP2 BANP RHBDD3 TOM1 ZNF540 YTHDF3 ARFIP1 DNAJC24 ZNF337 C1orf56 DEPDC4 PPA2 CAB39L CCDC6 CAT TIPARP CCDC90B TMEM50A TRMT10A SDR39U1 LIN52 PNPLA4 CYB5A TESK1 TRIM28 NUCKS1 DYM GGH SNRPD2 ZNF565 TRIM45 VTI1A CFAP61 B4GALT3 RABIF TIGD4 AMACR PRKAB2 DDIAS RAB14 ZNF808 ZNF484 PM20D2 ALDH6A1 IFT25 SMC3 ATP6V1D RABEPK RECQL HSP90AA1 CCT3 FAM111A RNF7 VRK2 UFD1 FMC1-LUC7L2 MYBL1 ALDH3A2 VAPA EZH1 SDCCAG8 CAPRIN1 CDKL3 LRPPRC SKAP2 AFDN DEAF1 OGG1 RAD54B OSGEP SDHAF4 MEIG1 TTC21B ZNF217 NUP54 KIF2A FAM168A ELF2 PCCB CEP112 KAT8 ZNF571 HNRNPC SGCE DORIP1 SUV39H2 ELAC2 CNGA4 FSD1L AHCTF1 RC3H2 DENND4C LRRC8B VPS51 DDX42 POMZP3 ADK THAP5 CCDC142 RAB2A DNM1L DTD2 SHCBP1 RIMOC1 HUWE1 TPR AFG3L2 ZNF420 TOMM70 RIF1 ARID4A SLC35A1 TUBGCP3 SLC25A28 PALS1 PDIK1L SEC61B FBXO33 CLASP2 ZNF654 C9orf85 GOT2 ACTL6A ASCC1 KLHL26 COG2 GALK2 HEATR1 MAN1A1
Column: mmc1.xlsx-tss_overlapA2A4A5_FE51500gene-Table_S1_Genes_whose_promoter_regions_are_enriched_by_H3Y99sulf-H4R3me2a-TDRD3

Genes (6): PRMT1 SULT1B1 HIF1A TDRD3 PDK1 ACTB
Column: mmc5.xlsx-Sheet1-Table_S5_Primer_information

Paper: PMC10910123
